Gene lists read by software from the paper's tables and supplementary files (Rummagene). Names were converted to human gene symbols, whatever the organism studied; row order is not kept.

Genes (6): ACE2, CXCR4, FGF7, HGF, HMOX1, IL10
Column: SCI2019-5432134.nxml--Candidate_gene
Caption: the harsh microenvironments. The candidate genes tested in preclinical ARDS models are summarized in **Table 2**  Genetic modification to enhance MSC potency in ARDS preclinical modelCXCR4EP2HO-1ACE2HGFAng1sST2IL-10MnSODKGFDel-1

Paper: PMC6893276
